Paper: PMC2872668 (part 3 of 3)
Source: Rummagene, which extracts columns of genes from supplementary tables. Genes are given as human symbols even where the study used another organism, and not in the table's order.

Column: pone.0010693.s011.xls-Supplementary_file_6_Expressio-Unnamed_0
Caption: **File S6**  GHS - Expression traits associated with risk factors.(0.29 MB XLS)  Click here for additional data file
Genes (1632): ADGRG3, MMP23B, HTR3A, CD6, PLAAT4, MAGED1, SUMO3, GCHFR, TMEM14C, PRDX6, FASN, HDC, SPESP1, PIGU, XPO6, CD83, LXN, RFC4, ARL6IP1, TCEAL4, H3-3A, FPR1, IARS1, MAP4K1, ITGAM, PLEKHG2, STARD13, GFI1B, SDHAF3, AFF3, ID2, H4C14, H2AC18, CYFIP2, FGFRL1, RAB11FIP5, CHMP6, PLAGL2, RRAGD, CLEC4G, KRT5, NLRP12, ATP6V0E2, P2RY12, HSPD1, ASAP2, SLAIN1, ZNF683, PROM1, TFPI, CRIP1, GBP2, ARL4C, CD79A, LGR6, SPNS3, CDK4, GAS6, GYPB, TSPAN18, DEFA3, ARHGAP24, ANKDD1A, DNAJA3, RGPD1, HEATR1, IGLL1, ATRIP, MYADM, CD1C, PLXNB3, PDE5A, UXT, GRAP, ACTN1, SRPRB, HNRNPDL, TP53TG3, LTB, OSBPL7, GPR160, STOML2, LTO1, NFIB, TMED3, CMTM8, SOD1, SYTL4, DNASE1L3, TMEM158, GNG7, UGCG, B3GAT1, ISG20, STRADB, HLA-DPB1, AIMP2, BAIAP2, MYC, GPR35, CXXC5, PNPLA6, NLRP3, LGALS3BP, PRPF8, ISL2, BPGM, CYSLTR1, MALL, GRB14, GP1BA, KIR3DL1, MID1IP1, CYB5A, SPINT2, PNMA1, BTLA, RNASEH1, ADGRG5, TBC1D8, TNFRSF21, DNAJB2, S1PR4, GLYCTK, PUS1, NEFH, KCNH3, TIFAB, HMGXB4, KYNU, PTGDS, KLF12, CREB5, ST3GAL2, CD300LB, AKR1C4, NDUFS8, VSIG4, ZWILCH, TENT5C, IL4R, C3AR1, TAL1, SH2D1A, CD69, PTGFRN, MCOLN1, ORMDL1, EFHC2, STRN4, KDM2B, CHKA, CALM1, RORA, IL18R1, MXD4, CTSL, WARS1, SLC2A1, KIF2A, SLC45A4, CAVIN2, ESAM, FITM1, LPXN, SCD, GPX3, CLEC10A, ANKRD55, DKC1, TIMP1, TMEM140, BAG3, PEPD, KDM5B, ZNF529, ANGPT1, AGAP6, ACTB, UPP1, CARD11, CTNNAL1, NETO2, CD34, EHD3, CAPN1, VTI1B, PRR16, AHI1, SPRED1, ITK, MS4A4A, BOP1, SLC5A10, AGBL5, NAT9, SHMT2, TNFRSF25, WDR75, H4C12, AGPAT4, SOX15, MT1E, EIF4A2, RBM33, DLL1, SLC37A1, SH2D1B, DEFA4, MMP25, UROS, KRT73, FRAT2, TRIM58, DAB2, RHOC, PEBP1, AEBP1, DDX3X, LYPLAL1, CD9, PAPLN, ANPEP, ALPL, IL2RB, TNNI2, KLRC1, CDKN1A, RAB40B, ITGB3, SERPINE1, ACACA, DSC2, IMPDH2, FHL2, TMEM150A, EZR, SMC2, SLC22A4, CABIN1, FAM20C, GZMB, ZNF30, PFDN6, WDR83, PVRIG, LMNA, H1-2, MGAT4B, CCNB1IP1, WDR18, AFG3L2, NFATC1, VEGFB, SDSL, CLIP3, VAT1, BAMBI, RPS4Y2, S1PR3, DENND5A, PGRMC1, CXCL5, LGALSL, LPL, CIITA, COBLL1, ABCC3, H4C8, CPA3, H4C5, TTYH3, VCL, JSRP1, FUCA1, HEXIM2, SAV1, MTFP1, PACSIN1, SLC25A37, IMPA2, GTPBP6, SIDT1, GPR183, PTK6, PTPRCAP, WDR1, TMEM71, TSPAN32, CEACAM8, FMNL2, HBG1, NOL3, TUBB1, NDUFV1, SKAP1, DPEP3, TMCO4, NIF3L1, PAPSS2, DDX3Y, ERI3, COMMD10, IFI27L2, CA2, SLC45A3, ABHD16A, CD1A, PLOD2, CEBPA, LAPTM4B, EHD4, SOWAHC, SCARB1, CYP4F22, UBXN2A, TRIAP1, RAB11A, TPPP3, HEMGN, SLC2A9, GZMH, ABCA3, IFNG, NCBP2, TMEM40, CYFIP1, CNPY3, IRF8, USP24, SUSD3, MAPK7, MGAT4A, PILRB, ARRDC5, FANCG, H2AC6, OLIG1, STXBP5, DENND1A, TMEM121B, PEA15, PALLD, CALD1, FRMD3, POMC, CX3CR1, BZW2, TSC22D3, GZMA, SSBP4, RAB6B, VCF2, CHST12, VWF, PPP1R14B, TSPOAP1, SLC6A4, TMEM138, SELP, BEX3, GCLM, GNG8, HOPX, RPL18A, OLR1, CTSD, SELENON, ADORA3, HBEGF, C5, PIM1, PTGIR, DIS3L, POLR1E, RAPH1, OPN3, KLF4, CCT6A, GRTP1, CDK10, NT5C3A, RPA1, CDH1, PGLYRP1, SLC1A7, ZAP70, SLC47A1, SORBS3, MGST1, ARID3B, LRRFIP2, PIM3, ZZZ3, CXCR2, EMP1, STAT4, GATA1, KIR2DL4, YME1L1, PRKCH, TTC3, PLCXD1, KLHL5, S1PR5, KAT2A, TNFSF4, TMCC2, SLX4, CYP27A1, AKAP12, PDGFA, KCNK6, MYLK, SDHD, ATP1B3, KDM5C, TRPM4, FERMT3, SYTL1, CXCR3, KLRD1, CD209, TRIM8, NRGN, GOT1, MSRB3, NBEAL2, NCR3, UBTD1, MYOM2, GRN, CSF3R, PHF19, TUBA1A, SRXN1, CD44, GCH1, ARMCX1, ITM2A, EIF3K, MAP1LC3A, MRPL32, RIMS3, KCNJ15, PFKFB4, YPEL3, REC8, AXIN1, CUX2, PLEKHG4, MARCHF3, CCND2, EEF1B2, PAG1, DRAP1, NIT2, RASGRP2, SIGLEC16, B4GALT5, SIDT2, KLF11, CERS2, ANG, PEAR1, CCT6B, ST14, FPR3, TEX101, NUB1, GSPT2, GGT1, RET, GBP5, PRKRIP1, MFAP3L, PXMP2, ARHGAP17, PRMT5, JAM3, RGS2, ARMCX2, PNOC, CHST7, RAB1B, SLC7A1, ZNF789, CR1, H1-0, LIPA, ARRDC4, KIF21B, PLA2G4B, TNFRSF1A, DUS4L, KDM5D, IFIT1B, CRADD, ALG13, NSMCE4A, HOXA9, FOXRED1, IER5L, PUDP, LST1, EPHB3, SPON2, PDGFC, CTNS, SCCPDH, ZNF548, SERPINF1, S100A10, POLR3H, EXTL2, ZNF74, LY6G6D, SYT17, LGALS12, SLC44A2, GP9, RFX2, CD7, DUSP1, TSPAN5, NIBAN3, PPRC1, ABHD2, ACKR3, CDC42EP4, KCNMB1, MTHFD2L, MOB3C, NACC2, FAM20A, GAST, GMPR, WDR49, ERN1, LEFTY1, TIAM2, MDC1, FOXD2, BHLHE40, SNTB2, HLA-DPA1, ALKBH2, CYP2U1, ALDH1A1, LY9, KIR2DL1, SASH1, HOXB6, AARS1, PLIN2, EPS8, TMEM63A, SLC38A1, STS, SLC8B1, PDGFRB, CD99, TTC27, H3C10, BATF3, CST7, CYP2E1, PRR5, TCN1, CCR3, MXI1, RRM2, KDM6A, CDK20, KIR3DL2, RDH11, SLC6A12, IL1B, RYR1, NRG1, MTSS1, LY6G5C, APH1B, PTP4A3, RFTN1, UBL4A, ID3, SPIRE1, CLEC4E, CASP5, DCBLD2, USP13, E2F2, UTY, AFAP1L2, CYP4V2, ACADVL, RASGRP1, EGLN1, RGL1, LIMS1, HMGN1, FOXO1, PRPS2, PAQR8, TRAF5, RAB37, AVPI1, ABCB1, SLC25A28, EXOSC8, NLRP7, TUBB6, GADD45A, MAX, PFKM, H2BC5, VPS37B, CCR7, ZNF503, SRBD1, SGSH, ANXA7, MGLL, DPH2, PRF1, DPEP2, TNFRSF8, DAAM1, UNG, ELMO2, CHTF18, TTC7A, TMEM127, ACTR3B, NOL6, MICOS13, TCN2, LCN2, FBL, TRIM48, PPP1R12C, IER5, PMP22, RCC2, LMNB1, H2AC25, AZU1, TRPM6, DUSP22, SH3BP4, FAIM, QTRT1, POP5, PLEKHM1, ITGAL, TYSND1, EPB42, DNM3, CPT1A, TUBA3D, MPO, CTSG, CMTM5, MSMO1, PAQR4, ZFY, MEF2D, ARHGAP32, GNLY, NME1-NME2, AKR1B1, MZF1, DDX43, ARID5B, POLE3, TMEM38A, IL7R, MT1A, GPR137B, TRIM51, CAPZB, MYL6B, ITGA2B, B4GALT7, TARBP1, P2RY14, TXNL4B, LAS1L, ATP6V0A1, TGFA, SLAMF6, FRMD4B, NKG7, DDX47, CEACAM1, RPL13, H3C4, TOP1MT, SLC31A2, SERPINA1, GNAO1, UBE2C, PDLIM7, CTSA, TSPAN33, CCL2, CD200R1L, PRDX2, KCTD13, ALOX15B, SEC14L5, ICAM2, CABP4, ADAMDEC1, BNIP3, CA1, LPAR2, MKNK1, TXNDC5, TLK1, BCAS4, KRT1, SAT1, CTDSPL, GET1, MXD1, IGF2BP2, ABLIM1, DACH1, TMT1B, ZNF573, CST3, KLF9, HBD, MRPS28, ACVR1, TMOD1, CUZD1, PLEKHO1, GP6, NOTCH3, IL12RB1, VIPR1, CLCF1, CYTIP, CD19, STAB1, LRPAP1, KLHL14, ADARB1, RALGAPA1, OSTC, ANKRD35, NXT1, CEBPD, PNPLA4, OSBPL8, COPS8, CCND1, GNG10, CD247, GZMM, TCF7L2, LRRC28, FAM110A, MMRN1, NCALD, RUFY1, SRGAP3, ADGRG1, ROPN1L, NHS, LIME1, H2AC8, PGAP3, VNN2, PLEKHA1, GATA2, COL8A2, RABGAP1L, FASTKD4, ILK, PDXP, WBP2, GTPBP3, TALDO1, CD200R1, HBG2, MRPL11, ADGRE1, PTGES, ATP6V0E1, NMUR1, NFIX, AGK, SMIM3, SPOCK2, PTCRA, FASLG, FTH1, REPIN1, TNS1, DDX19B, ERBB2, AQP10, SLC4A8, LAX1, BLK, SOCS3, ZDHHC8, ADM, CCDC34, ATP9A, ACAD9, TNFAIP6, GATAD2A, HSPBAP1, VWA5A, BCL11B, TMEM45B, SEMA6B, GDI1, GCDH, XPNPEP1, CXCL8, NKTR, APBB1IP, LDLRAP1, MMP9, PFKFB3, SNCA, FBLN2, CELSR3, MAP1A, NUP210, TADA3, PTGDR2, IFNLR1, GFRA2, DPYSL2, RAB11FIP3, MAPK3, MAST4, PID1, MRPS27, HMGA1, CYB561, PARP1, SLC25A4, OSBP2, RPS4Y1, CCDC102A, RRAS, DBT, UBA1, ASAP1, FOXRED2, CRTAP, CNN1, RAB32, EPB41L3, RAB11FIP1, RELB, ADAM8, RHOBTB3, PBX3, SORT1, ATF3, TLR9, TBC1D16, PARP3, CNOT1, GPX1, RGS18, POMGNT1, LIMK2, MED16, RGS10, PNPLA7, LDLR, RPS6KA5, NFXL1, SFTPD, ENOSF1, GFOD1, FAAH, SLA2, UBE2E3, SNTB1, PMM1, H2BC12, MEIS1, MYBPH, OPLAH, PPARG, CCND3, PRUNE1, NT5C, ASGR1, CD1D, COQ6, VMO1, NOTCH1, DARS1, SAMD14, ARHGAP26, CD300LF, TMEM42, ABCA1, FLT3LG, NT5DC2, ABI3, ZBTB34, ECHDC3, TIPARP, NAT10, FCRLB, NUP62, MRPL1, POMP, CDC14B, ZFX, EPAS1, TRPT1, BOLA3, RNF24, CD79B, ZNF562, MCM3AP, SYT11, TMEM45A, SDC4, BCL3, TM6SF1, INPP5A, METRNL, STAT1, RHBDD2, NOP53, WDR13, HARS1, EIF1AX, UBE2G2, C1RL, ARPC5L, CD74, STARD10, P2RX4, SUGP2, AQP9, DTNA, CLIP2, P2RY2, AFAP1, CAV2, CD1B, HLA-DMA, CCDC86, SELENOS, TNFSF12, PTTG1IP, ENG, SDF2L1, KLHL6, ACTR5, SMAD6, PLA2G15, BCL6, P2RY8, KIR3DL3, FBXO34, IGF2BP3, CAMK1G, IFRD1, ATP8B4, RASA1, AXL, APP, GSR, UBE2O, NHERF1, SIAH2, CCDC14, H2BC21, NFKBIZ, FCGR2B, C1QC, JCHAIN, MRPS26, SGK1, TBL1X, PRDX4, MAPK13, LIN54, CIRBP, BATF, DMTN, FBXO21, GSTA4, BMS1, IFT57, MPZL2, FNTB, COLQ, SLC2A14, SGMS2, BCL2L1, MYH10, RPL22, SCNN1A, BMP6, KIR2DL5A, KRT86, ADAMTSL4, TBPL1, MST1, FCGR2A, IGF2R, CD2, PON2, COQ3, MTMR10, SAMD3, MAP3K20, SPOCD1, ANXA1, CLC, SEC14L1, MMD, MCOLN2, ZNF544, IL4, CMTM2, HDAC4, SCAMP5, RPL39L, ZNF248, NOP56, TNF, AGRP, COQ10A, CKB, STK40, LANCL1, XPNPEP2, GPM6B, HLA-DOA, MYL4, DUSP5, RASL10A, MAP3K6, HSPA5, VENTX, CPSF4, ACAP1, EEPD1, RBSN, CLDN5, DPH6, XBP1, F2RL3, BLVRA, IL11RA, AIM2, SCGB1C1, LTA, KRT72, PTK2, JOSD1, P3H2, MPP1, PARP2, SLC2A3, SLC27A3, AKR1C3, TRAF3IP2, NCK2, GPR82, RPL13A, PROK2, SPCS2, H2AC20, HSD17B8, POLR3B, TMSB4Y, TTLL3, GAS2L1, HLA-DMB, PAPSS1, CYP11A1, VEGFA, TJP2, MRPS25, C1QBP, SCMH1, RPS5, LAT, ZFAND2B, MT1G, DIPK1B, ALPK1, MIDN, BOD1, HMGCS1, ALAS2, DMAP1, KATNB1, REV1, ASNS, MS4A2, IRF2BP2, NR1H3, IRS2, RBM38, GYPE, CCDC106, VEGFC, NAP1L1, CCT3, WRN, MGMT, IMP4, SLC26A11, MUC1, JUND, HACL2, UCK2, VCAN, NFE2, RPS4X, IL21R, NME1, DNTT, FOXO3, CISD1, ALDOC, CYTL1, MPL, DERL2, RCN1, RAD51AP1, MEPCE, SFMBT2, GRAMD4, IFFO1, ABCG1, EIF1AY, EVL, CCDC50, AHSP, RASD1, ZMYND11, LYPD2, PWWP2B, KLRF1, ATG2A, SMOX, PANX2, ENPP4, CAMK1D, ATP2A3, FGFBP2, TAGAP, SLC26A8, CLEC4C, PPOX, RASA3, DHRS9, TMEM97, ASIP, SBK1, DDX27, RTN1, SBNO2, SEPSECS, ABHD12, PLXNA1, MYLIP, ACOX2, PTGDR, ZDHHC1, PHB1, GBP4, ARSD, DYSF, SLC25A25, TCEA3, TNFRSF17, CRKL, CD24, FPR2, TTLL5, PTPN4, GRAP2, SPG7, NPL, TMEM185A, ADCY4, SNRPA1, GK, ATL1, MIF, ANKRD28, TRIP6, GCNT1, ZNF621, PLAC8, CD160, TMEM91, KLF2, ADORA2B, CNFN, PGAM4, HSPA1B, SLC8A3, IDS, MT2A, CACNA2D3, PLCH2, S100P, PROS1, CSNK1E, DRD4, ZRSR2, RAB4A, PYCARD, PPFIBP2, HVCN1, H3C7, PER3, MMP11, NUAK2, IL1RAP, FANCD2, ALDH4A1, ZYX, DDX55, ISCU, STK32B, GTPBP4, MTHFD1L, SURF6, DEFA1, TRAPPC9, CDH26, PDIA5, ITGB7, TTC4, MYOM1, YWHAH, DEXI, LINGO2, KCNA5, ADGRE3, EXOG, PDZD4, LPCAT3, MVB12B, BRI3BP, CRIP2, MAP3K8, MRPS6, POLB, CA5B, BTAF1, RARA, OSBPL1A, PRDM1, ITLN1, TKTL1, GUCY1A1, CXCL16, CEBPB, SYNE2, GBGT1, PTPN7, BCL11A, HCST, ALDH5A1, SREBF1, TTC16, TAB1, HBQ1, CDKN1C, CCL4L2, AIFM1, RPL5, PRSS23, ABCC5, TNFRSF13B, SRPK2, DBN1, H2BC9, IRF1, PDLIM1, ABCB6, ENPP3, RAB7B, KLHDC8B, CATSPER1, XK, ENDOD1, ARAP3, DPPA4, ZFP36L2, NIBAN2, HBM, ASGR2, AUTS2, ZBTB16, RRP15, CDH23, ZNF618, EI24, CD36, STMN1, FCGR1A, WDR4, IL1RN, ZNF831, TOMM70, EIF4G1, RPGRIP1, SCGB3A1, PTPRO, FCGBP, LAMA5, PF4V1, GLUL, FCER1A, SSBP2, CCNA1, HELZ2, DGAT1, ATAD1, UQCC1, KBTBD11, FAR2, XKR8, WASF3, TOMM40, ENO3, IMP3, PDE3B, SQLE, EIF3B, PUS7, TAF6L, RPP40, PCCA, LRG1, POU2AF1, FRAT1, LRRC26, MATK, NMRAL1, HSP90B1, CKS1B, MAPRE3, PWP1, CYP46A1, PBX1, MVD, ARL4A, NCF1, SLC25A5, NDUFAF2, MCM3, ODC1, TRAPPC6A, RNF216, SPINK2, VAMP5, WNT5B, KLRB1, PDZK1IP1, GBP1, KCNMB4, PIGT, AGAP1, SLC44A1, BIN2, TSPAN3, IL5RA, PLXDC2, PLEKHF1, GPR155, CLIC4, CLEC1B, MYCT1, TLE3, CD38, DUSP3, EP400, TRAT1, VARS1, WDR12, ELANE, GHRL, DENND2C, PDHA1, PFAS, ABHD4, ACRBP, EEF1D, ZNF688, PDXK, CLIC3, LYRM1, E2F5, ITM2C, HTRA1, EXOC3, MRPL45, HES4, TGFBR3, CAVIN3, NEXN, EIF2AK1, TRIM32, TOP3B, TMEM106C, MS4A7, C5AR1, BCL2L12, STOM, TSPAN13, TSC22D1, SNF8, SLC40A1, FCGR3B, ITGB5, CETP, TAGLN, AURKA, MAPRE2, ARHGEF3, P2RY6, P4HB, AMT, ADORA2A, HAL, CD8A, FZD2, ALOX5AP, RBMS1, SARS2, CABP5, PACS1, SRD5A1, MYL9, TFRC, SMC1A, TCF4, PC, EIF5, DHRS3, FAM24B, PIP4K2A, DDIT4, ARMC10, AGO4, KIR2DS5, BCKDK, TRIB3, REPS2, D2HGDH, NLRX1, BUD23, HCFC1R1, C1QB, PDE7B, RGL4, SUGP1, GNA15, NCF4, NPM3, PMM2, CMTM4, ARG2, DIMT1, ZSCAN18, HPGD, CA8, RILPL1, EPHB1, UPK3A, IL1R2, MCM7, SPIB, SEC11C, ZBED1, HSPB1, TBC1D10C, OGDH, PLIN3, RNASE1, PYHIN1, UBE2J1, FLVCR2, KIF20B, NR4A2, ENO2, PTPRE, OSCAR, TUBA4A, CRY1, CACNG6, GOLGA8B, IQCK, NCOA4, CTTN, FES, MAFG, SERPINF2, CNTNAP2, SF3A3, USP9Y, MYB, MED25, WWC3, MS4A3, COL6A3, FLT3, SPSB1, GPSM1, DYRK4, SIGLEC10, ITGB1, PPP1R15A, KIR2DS1, EHD1, EPOR, CHST2, GPR162, BTBD6, TNNC2, KLF15, PDE4B, AHCY, TLN1, ZNF337, PPFIBP1, MMEL1, LGMN, YPEL5, SIRPA, SLC9A8, CENPE, TPST2, NISCH, CD1E, LILRB4, TMEM255B, HSPA6, PRKX, GEMIN4, FOLR2, PRTN3, GNB2, GPER1, PTGER2, IL18BP, FKBP5, TPM2, COL9A2, SETBP1, LRBA, DNMT1, PARVB, TMEM205, ADRB2, MT1F, LPAR5, TRANK1, RPUSD2, CTSW, PGM5, CLEC5A, THOC6, FAM124B, SLC9A9, ING2, PITPNA, RANBP1, FOXC1, EIF2S3, SLC39A8, LYRM4, PNKP, ADIPOR1, CLYBL, CYP1B1, TNS3, EEF2K, H2BC15, NQO1, ERCC1, TUBB2A, DAGLA, ARIH2, F13A1, KIR2DL3, KCTD5, SAAL1, CD82, CLCN3, TRMT1, GNG11, ANKRD16, ZMYND15, PDK4, INSIG1, FCGR3A, NIBAN1, ADCY9, ALDH7A1, DBNDD2, SCML1, SUMF2, LUC7L, SORL1, HPS6, ROBO3, IRAK2, CDC42EP2, MMACHC, PIP4P2, APCDD1, BACE2, EIF3M

Column: pone.0010693.s007.xls-Supplementary_file_2_Compariso-Unnamed_0
Caption: , **Files S2**  Comparison cis eQTL in GHS and the study of Stranger et al.(0.10 MB XLS)  Click here for additional data file
Genes (406): ARHGEF19, NPEPL1, ZNF589, TK2, SPG7, DPYSL4, IMMT, PROCR, MYH3, TCL1B, MPHOSPH6, PCSK4, MPEG1, UBE3B, KGD4, SIRT4, CTSS, CDC7, STAT6, STK25, MUC20, SNX16, WDR18, WARS2, ZNF266, NCF4, RRP7A, XRCC1, MYO5A, SQSTM1, ZNF175, AKAP7, SFXN2, AHI1, FIBP, PYGB, MYBL2, ZNF264, AP1S1, ZBTB14, PLA2G4C, SLC2A8, GSTM2, MDGA1, ZNF160, ZNF283, GSTT1, CLK4, MOCOS, MCOLN2, HSF2BP, ZNF132, RBMS2, CD244, SSC4D, USP36, SIRT3, HLA-DQA2, CTSH, LILRB1, VPS33A, ST7L, SIVA1, N4BP2L2, AP4M1, TRA2B, TOMM34, TSG101, RAB15, CNN2, ZNF493, DHX38, IL16, EIF2B2, EAF2, TXNDC5, ORMDL3, GGA2, AKAP10, NDUFA10, MTRR, FDPS, CDK5RAP2, MRPL14, RAMP1, CSE1L, NAAA, HLA-C, GSTM1, ERCC1, TCFL5, ZDHHC2, PSMD3, DDIT4L, PIDD1, EIF5A, SLC23A1, MAP1B, RABEP1, DNASE1L3, POLR1H, SNX11, IL10RB, TBC1D7, SPINT2, METTL4, TLR1, FCGBP, VPS13A, TIRAP, DCTD, NPHP3, IFI27L1, SLC7A7, PLTP, PPARG, GSTM3, SH3TC1, VAMP1, OXCT2, ERAL1, AKR1A1, VRK2, RAD51C, PGS1, FANCA, PTER, CDKN1A, ZFYVE21, KIF24, RPLP2, XPC, SLC35F2, SYTL2, MCM3AP, RGS17, ABHD4, ZNF587, DOK4, SYNGR1, NUBP2, MICA, DHX32, TOP2B, SERF2, SMARCE1, DTNB, COPG2, WWOX, TSGA10, NME1, NELFCD, PGAP6, NR1D2, POLE4, MIEF2, ZNF586, CSTB, TAF1B, PEX6, RPL13, RPL8, CAST, DDB2, CD151, TUBB, CRNKL1, LIPT1, SUMF2, NSA2, MMAB, RAD18, PPP1R16A, LTBR, IFNAR2, CCNDBP1, CCP110, CARD8, DUSP14, RPS16, RPL12, SLC1A4, TESK2, CORO2A, CHPT1, CHAF1A, RNF8, PAX8, RPS6KA1, UROS, MRPL43, NME6, RPS6KB2, GSDME, LGALS9, SHMT1, RRBP1, HLA-DRB5, AP3S2, LY86, PLCB2, IRF5, NUDT2, ALDH8A1, SLC27A5, SOD2, PAQR6, OAS1, AFG2B, PACSIN1, MRPL54, PLEKHA3, FDX1, CTSK, KLK1, ZFYVE19, XYLB, ANXA1, SRP54, TLR6, LZIC, PASK, SLC25A16, RABIF, ZNF211, PIGP, ENTR1, PIGN, ARHGAP35, NQO2, PDE4B, STXBP2, RARRES2, MYOM2, PPA2, DDX51, GCAT, ENTPD1, S100A13, PPFIA1, TIMM10, NAPG, MYEOV, S100A10, MRPL28, DISC1, SF1, GOLIM4, ZNF79, SUPT3H, CA13, KDELR2, THAP6, ITPA, NEDD9, MGST3, ATP6V1E2, ACP6, B4GALT2, TLR10, RPF2, MRPS9, RPL37A, ZNF213, COL24A1, GALNT14, NR2F6, ZNF85, B4GALT1, B4GALT7, SCLY, STIM2, EIF2S1, SLAMF7, INPP1, ELL3, IRS1, CPEB4, NUCB2, KLRK1, KLHL27, RPL17, OVGP1, SLC35A1, MRM2, CTNS, MR1, GCN1, SLC35A5, NDUFS5, CTSW, CAMKK2, FTSJ3, ADCY3, NUDT13, RALBP1, DCLRE1B, RNGTT, IQCB1, RAB31, COMT, PXK, GALNT4, MAPK9, TAS2R14, BLK, ARHGAP22, HEBP2, CPSF1, APOBEC3B, GATB, UBQLN1, TRIM4, MGMT, HIBCH, LHPP, GLTP, GPR63, SNRPB2, TUBGCP5, IRAK1BP1, IVD, RPL36AL, TAF4B, MBIP, PDCD4, CRIPT, MED8, PEX5, GSTM4, FKBP1A, SNRNP27, TNPO3, SNAP29, PKHD1L1, MRPL34, NMNAT3, HLA-DQA1, PLIN2, CPNE1, MRPL53, SSBP4, SLC22A5, ZMYND12, TRERF1, QRSL1, DDX52, GAA, ACCS, TRIM38, BBS2, KLF5, MRPL21, RABGEF1, TKT, IFIT5, PATJ, ISL2, ATP6V1C1, SURF1, POP5, CKLF, UGGT1, CCL5, ATP5MK, ADRB2, FN3KRP, CHI3L2, TRAPPC4, TPCN2, SPI1, HSD17B12, RAB24, HCLS1, POLR3F, LCMT1, CRYZ, U2SURP, DCXR, POLR1A, C1QTNF6, DAPK3, GPNMB, HNRNPH1, BMAL1, CSNK2A2, CIAO1, ZNF71, HNRNPK, JADE2, FUT4, ITIH4, CD79B, TIMM22, ECHDC3, MYOZ1, MAPK3, NUP50, RBM18, MCM9, F13A1, SWAP70, ACOX3, METTL27, SERPINB10, NDUFV3
